Source: Rummagene, which extracts columns of genes from supplementary tables. Genes are given as human symbols even where the study used another organism, and not in the table's order.

Genes (185): ACTG2 ANGPTL4 ANXA3 ARAP3 ARHGAP23 ARHGAP28 ASIC2 BCL11A BTG1 BTG2 C8orf76 CARD11 CBR3 CCDC106 CCL2 CDKN1C CDT1 CFAP95 CITED2 CNIH2 CNN2 COL17A1 COL22A1 CTSV CYFIP2 CYP1B1 CYP2S1 DAAM1 DBNDD1 DCXR DDIT4 DEPP1 DHRS3 DPPA4 DPYSL3 DUSP6 EDN1 EDNRB EFEMP1 EFHD1 EGFLAM ENTREP3 ETV4 ETV5 FAM162B FAM20A FAR2 FBLN5 FILIP1 FNDC5 FOS FSCN1 FXYD5 GALNT16 GGPS1 GLIPR2 GLTP GPER1 GPX1 GSTA1 GSTA2 GSTA3 GSTA4 GYG2 H2AC18 H2AC19 H2AC20 H2AC25 H2AC6 H2AJ H2BC12 H2BC21 H2BC5 H4C14 H4C15 H4C8 HAND1 HCAR1 HES6 HSPA1B HSPB1 HSPE1 ID2 IFI16 IFITM1 IFITM2 IFITM3 IGFBP7 INAVA IRAK1BP1 ITPR3 KCNIP4 KCNK12 KLRB1 KRT19 KYNU LAD1 LIM2 LIN28A MAFB MAPK13 MBD3L2 MBD3L5 MFAP5 MGLL MT1M MYADM MYLIP NDP NDRG1 NFE2L3 NLRP7 NMNAT2 NPTX2 NRXN2 NXF1 OCEL1 OTOF P3H2 PBX2 PEG10 PLCD4 PLOD3 PLPP3 PPP1R16B PRICKLE1 PRODH PROM2 PRRX2 PRSS8 PYCARD PYGB RBPJ RBPMS2 RHOB RNASE1 RPLP1 RSPH10B S100A13 SCGB3A2 SEPHS1 SERPINE2 SERPINH1 SERPINI1 SFRP2 SLC38A2 SMAGP SMARCA2 SMCO4 SPRY4 SQLE SRXN1 SUCLA2 TAC3 TAGLN TCL1A TCL1B THY1 TIMP1 TKTL1 TLE5 TM7SF2 TMEM178A TMEM98 TP53INP1 TRIB3 TRIM48 TRIM49 TRIM51 TRIML2 TRIP6 TSC22D1 TSHZ3 TXNRD1 UNC119 UROD VEGFB VENTX VIM VSNL1 ZDHHC9 ZHX2 ZIC4 ZSCAN10 ZSCAN4
Column: JCMM-21-1300-s007.xlsx-A_TCam-2-SYMBOL
Caption: Data S1 (A‐D) Microarray analysis of JQ1‐treated TCam‐2 (A), NCCIT (B), FS1 (C) and MPAF (D) cells after 24 and 72 hrs normalized to solvent controls. Genes commonly deregulated after 24 and 72 hrs in the respective cell lines are listed in Venn diagrams. (E) Venn diagram depicting genes commonly deregulated in TCam‐2, NCCIT, FS1 and MPAF after 24 or 72 hrs JQ1 treatment. (F) GeneTrail analysis of genes upregulated in NCCIT after 72 hrs of JQ1 treatment. Enriched biological processes were further classified as ‘Endoderm’, ‘Mesoderm‘ ‘Ectoderm’, ‘Embryogenesis/Development’ and ‘Miscellaneous’ (Misc.)  Click here for additional data file

Genes (184): ACTG2 ALKAL2 ANGPTL4 ANXA3 ARAP3 ARHGAP23 ARHGAP28 ATF3 BCL11A BRD2 BTG1 C5orf46 CAVIN1 CBR3 CCDC106 CCND2 CD24 CHGB CITED2 CNIH2 CNMD CNN2 CNTN1 COL17A1 COL22A1 COX7A1 CRIP1 CRIP2 CTHRC1 CXCR4 CYP1B1 CYP2S1 DBNDD1 DCXR DEFB1 DHRS3 DPEP3 DUSP6 EDN1 EFEMP1 EFHD1 EGFLAM ENC1 ENTREP3 ETV4 FAM162B FAR2 FBLN5 FBN2 FNDC5 FOLR1 FOS FSCN1 FTL GCH1 GLIPR2 GPC4 GPNMB GPX1 GSTA3 GYPC H2AC18 H2AC19 H2AC20 H2AC25 H2AJ H2BC21 H2BC5 H4C12 H4C14 H4C15 HAND1 HCAR1 HES6 HSPA1B HSPB1 ID1 ID2 IFI16 IFITM1 IFITM2 IFITM3 INA INPPL1 IRAK1 IRAK1BP1 ITPKB ITPR3 JADE2 JUN KCNIP4 KLRB1 KRT19 KRT8 KYNU LAD1 LBH LGALS1 LIN28A LITAF LTBR LYPD1 MACROH2A2 MAFB MT1M MYC MYLIP NANOS3 NDP NDRG1 NFE2L3 NHERF1 NLRP7 NPTX2 NUDT11 OCEL1 OTOF P3H2 PEG10 PFKFB3 PITX1 PLOD3 PPP1R16B PRAME PROM2 PRRX2 PSD3 PVR PYCARD QSOX1 RBPJ RHOB RNASE1 SCG5 SCGB3A2 SERPINE2 SERPINH1 SERPINI1 SFRP2 SLC39A8 SMAGP SORBS3 SOX21 SPP1 SPRY4 STAT2 SUSD2 TAC3 TAGLN TCL1A TCL1B TFAP2A TFCP2L1 THY1 TIMP1 TKTL1 TLE5 TM7SF2 TMEM98 TMTC1 TP53INP1 TRIB3 TRIM51 TRIML2 TRIP6 TRPC6 TSC22D1 TSHZ3 TST TUBB3 TUBGCP2 TXNIP UTF1 VANGL2 VASH1 VASH2 VEGFB VENTX VIM VSNL1 WDR33 ZHX2 ZMIZ1 ZSCAN10
Column: JCMM-21-1300-s007.xlsx-A_TCam-2-SYMBOL_1

Genes (113): ACTG2 ANGPTL4 ANXA3 ARAP3 ARHGAP23 ARHGAP28 BCL11A BTG1 CBR3 CCDC106 CITED2 CNIH2 CNN2 COL17A1 COL22A1 CYP1B1 CYP2S1 DBNDD1 DCXR DHRS3 DUSP6 EDN1 EFEMP1 EFHD1 EGFLAM ENTREP3 ETV4 FAM162B FAR2 FBLN5 FNDC5 FOS FSCN1 GLIPR2 GPX1 GSTA3 H2AC18 H2AC19 H2AC20 H2AC25 H2AJ H2BC21 H2BC5 H4C14 H4C15 HAND1 HCAR1 HES6 HSPA1B HSPB1 ID2 IFI16 IFITM1 IFITM2 IFITM3 IRAK1BP1 ITPR3 KCNIP4 KLRB1 KRT19 KYNU LAD1 LIN28A MAFB MT1M MYLIP NDP NDRG1 NFE2L3 NLRP7 NPTX2 OCEL1 OTOF P3H2 PEG10 PLOD3 PPP1R16B PROM2 PRRX2 PYCARD RBPJ RHOB RNASE1 SCGB3A2 SERPINE2 SERPINH1 SERPINI1 SFRP2 SMAGP SPRY4 TAC3 TAGLN TCL1A TCL1B THY1 TIMP1 TKTL1 TLE5 TM7SF2 TMEM98 TP53INP1 TRIB3 TRIM51 TRIML2 TRIP6 TSC22D1 TSHZ3 VEGFB VENTX VIM VSNL1 ZHX2 ZSCAN10
Column: JCMM-21-1300-s007.xlsx-A_TCam-2-Unnamed_9

Genes (197): ANKRD35 ANP32B ARRB1 ATF3 ATP5MC1 BAIAP2 BEND3 BTG1 CA2 CADM1 CAPN5 CATSPER2 CBR3 CCBE1 CCN2 CD9 CDCA7 CDKN1A CDKN1C CFAP95 CHCHD4 CHN1 CITED2 CKB CLIP3 COMMD7 CRABP2 CRYBB1 CTDSPL CYB5A CYP26A1 DCXR DDIT4 DIAPH2 DLX5 DPPA3 DPPA4 DUSP1 DUSP6 E2F2 EDNRB EFNB2 EMG1 EPCAM EPHA1 ETFRF1 ETV4 ETV5 FAM43A FASN FGFR3 FRAT2 FTL FUT4 FXYD5 FZD8 GABRB3 GADD45A GADD45G GAL GDF3 GFPT2 GINS2 GLIPR1L1 GLIPR2 GSE1 GTF3C6 H1-2 H2AC11 H2AC18 H2AC19 H2AC20 H2AC8 H2AJ H2BC21 H2BC5 H3C10 H3C2 H4C14 H4C15 H4C8 HAND1 HAS3 HES5 HES6 HESX1 HRK HS3ST3A1 ID2 IER3 IFFO2 IFITM1 IFNGR2 IGFBP7 ITPR3 JADE2 JUN JUND KCNK12 LACTB LAMP2 LFNG MAFB MATK MB21D2 MCM5 MKNK2 MRPS6 MT1E MT2A MXD4 NANOG NHERF1 NIPSNAP1 NLGN4X NPTX2 NR5A2 NXF1 OAT OLFML3 PARP8 PCED1B PDZD4 PEG10 PHC1 PHLDA1 PIK3R3 PMAIP1 PNMA2 POLR3G PRDM14 PRODH PTBP2 PTMS PTPRZ1 PYCR1 PYGB RAB31 RAB34 RARRES2 RASD1 RASL11B RBBP4 RBM47 RBPMS2 RHCE RHD RHPN2 RPL29 RPL36A RPRM RPS29 SAT1 SDF2L1 SELENOP SEPHS1 SERPINE2 SESN3 SFRP2 SHISA2 SLC6A8 SLC7A5 SMAD6 SOCS2 SOX11 SOX21 SPRY4 SPTAN1 STMN2 TAGLN3 TFAP2A TFPI THY1 TIMP4 TM4SF18 TM7SF2 TMEM109 TMEM266 TMEM98 TOB1 TP53I3 TRIML2 TRNP1 TSC22D1 TST TUBB2A TUBB3 TXNIP ULK1 USP44 UTF1 VASN VCAN VEGFB ZMIZ1 ZSCAN10 ZSWIM6
Column: JCMM-21-1300-s007.xlsx-B_NCCIT-SYMBOL

Genes (447): A4GALT ABCC5 ACADVL ACSS2 ACTN4 AHNAK ALDOC ALS2 AMOT ANKRD35 ANKRD9 ANXA1 ANXA5 AP1S2 APIP APMAP APOC1 ARHGAP10 ARRB1 ASGR1 ASRGL1 ASS1 ATF3 ATP5MC1 ATP6V0B BAG3 BAIAP2 BAMBI BEND3 BEX1 BEX2 BIN1 BLOC1S1 BMI1 BNIP3 BRD2 BTG1 CA2 CADM1 CAMKV CBS CCDC24 CCDC28B CCN1 CCN2 CD2BP2 CD9 CDH11 CDKN1A CDKN1C CEMIP2 CETN3 CFAP95 CGNL1 CHCHD10 CHCHD4 CHN1 CHST13 CHST15 CITED2 CKB CKMT1A CLCNKA CLEC2D CLIP3 CMTM3 CNTNAP2 COL18A1 COL4A5 COL4A6 COL5A1 COL7A1 COMMD3 CORO2A CPE CRABP1 CRABP2 CREG1 CSNK1D CST3 CSTF3 CTNNB1 CTNNBIP1 CTNS CTSV CXXC5 CYB5A CYP26A1 CYP2S1 DAPK1 DBNDD2 DCXR DDT DHCR24 DHRS2 DIAPH2 DLX1 DLX5 DNMT3B DPPA3 DPPA4 DPYSL4 DUSP1 DUSP14 DUT DYNLL2 E2F2 ECH1 EEF1A2 EFHD1 EFNB2 EHD1 EIF2S2 EML1 ENC1 ENO2 EPCAM EPDR1 EPHA1 ESYT1 ETV4 EXT1 FABP7 FAM13B FAM216A FAM219B FAM43A FAM89A FANCD2 FBLN2 FGFR3 FGFR4 FHL3 FHOD3 FJX1 FKBP4 FOXC1 FOXN3 FTL FXYD5 FYN FYTTD1 FZD2 GABRA5 GABRB3 GADD45A GAL GCHFR GCNT2 GDF3 GFPT2 GJA1 GLIPR1L1 GOLGA8B GPC3 GPR19 GREM1 GRPEL2 GSE1 GUCA1A H2AC18 H2AC19 H2BC11 H2BC12 H2BC21 HAND1 HAS3 HDHD5 HEG1 HILPDA HLTF HMGCS1 HNRNPA1 HS3ST3A1 ID2 IFITM1 IFITM2 IFITM3 IFNGR1 IGF2R IGFBP7 IMPDH1 IRF7 ISL1 ISYNA1 ITGAV ITM2C ITPR3 JAK1 JARID2 JPT1 JUN JUND JUP KLF6 KRT8 L1TD1 LAMA5 LAMC1 LAMP1 LAMP2 LDB2 LEF1 LFNG LGALS1 LHFPL6 LHX2 LIN28A LIX1 LMNA LOX LRP8 LUZP1 MAFB MAP1B MAP4K1 MATK MCRIP2 MED31 MEIS2 METRNL MEX3B MIB2 MICAL1 MIDN MIMS2 MKNK2 MKRN1 MLEC MRPL18 MRPS6 MSMO1 MSX1 MSX2 MTFP1 MTHFD2 MXD4 MYH9 NANOG NBPF10 NBPF20 NDUFC1 NES NETO2 NFE2L3 NHERF1 NLGN4X NLRP2 NME4 NMRK2 NPAS1 NQO1 NR5A2 NT5DC2 NUDT1 NXF1 ODC1 OLFML3 P3H2 PAK1 PALLD PAMR1 PCED1B PCSK6 PCSK9 PCYOX1 PDLIM7 PDZD4 PEG10 PERP PFKFB4 PFN2 PGAM1 PGK1 PHC2 PHGDH PI4KA PIGH PILRB PIM2 PITX1 PKDCC PLA2G4B PLAAT3 PLD3 PLEKHG3 PLP1 PLTP PNMA2 PNPO POLR3G POU5F1 POU5F1B PPFIA4 PPM1B PPM1H PRDM14 PRNP PROCR PRSS8 PTBP2 PTPRZ1 PTTG1 PYCR1 PYGB QDPR QPCT RAB11FIP3 RAB25 RAB3IL1 RAP1GAP RAP2C RARRES2 RASD1 RBBP4 RBM3 RBM47 RBMS1 RBP1 RBPMS2 RENBP RESF1 RGL1 RHCE RHD RHOB RHOU RIMKLA RIMKLB RMI2 RPL29 RPL36A RPL39L RPRM RPS15 RPS24 RRBP1 RRM2 RSRP1 RTKN RTN4IP1 RUMY4 SAMD11 SDF2L1 SELENON SELENOP SEPHS1 SERTAD1 SESN3 SFRP2 SH2D5 SH3BP4 SHISA2 SIGMAR1 SLC27A3 SLC7A3 SLC7A5 SLC8A2 SLC9A1 SMAD3 SMAD6 SMCO4 SNAI2 SNCA SNRPC SNRPN SOCS2 SORBS3 SOX11 SPIRE2 SPOCK1 SPPL2A SPRY1 SPRY4 SPSB4 SPTAN1 SQSTM1 SRXN1 ST6GAL1 STC1 STC2 STOM SYT11 TAGLN3 TBC1D23 TBX3 TCEAL2 TCL1B TENT5B TET1 TEX2 TFAP2A THY1 TIMP4 TLE4 TLE5 TM4SF18 TM7SF2 TMEM132A TMEM266 TMEM54 TNFRSF10B TP53I3 TP53INP1 TPD52 TPM1 TPST2 TRIML2 TRO TSC22D1 TSPAN18 TSPAN3 TSPAN9 TST TTC14 TTC3 TTYH2 TUBA1A TUBB3 TUBB6 TXNIP UBA52 UCHL1 UGP2 UPK1A USO1 USP44 UTF1 VAMP8 VASH2 VASN VAT1L VCAN VEGFB WDR33 WFS1 WLS WSB1 YARS2 ZC3HAV1 ZFP36L2 ZMAT3 ZNF296 ZNF423 ZNF428 ZSCAN10 ZSWIM6
Column: JCMM-21-1300-s007.xlsx-B_NCCIT-SYMBOL_1

Genes (121): ANKRD35 ARRB1 ATF3 ATP5MC1 BAIAP2 BEND3 BTG1 CA2 CADM1 CCN2 CD9 CDKN1A CDKN1C CFAP95 CHCHD4 CHN1 CITED2 CKB CLIP3 CRABP2 CYB5A CYP26A1 DCXR DIAPH2 DLX5 DPPA3 DPPA4 DUSP1 E2F2 EFNB2 EPCAM EPHA1 ETV4 FAM43A FGFR3 FTL FXYD5 GABRB3 GADD45A GAL GDF3 GFPT2 GLIPR1L1 GSE1 H2AC18 H2AC19 H2BC21 HAND1 HAS3 HS3ST3A1 ID2 IFITM1 IGFBP7 ITPR3 JUN JUND LAMP2 LFNG MAFB MATK MKNK2 MRPS6 MXD4 NANOG NHERF1 NLGN4X NR5A2 NXF1 OLFML3 PCED1B PDZD4 PEG10 PNMA2 POLR3G PRDM14 PTBP2 PTPRZ1 PYCR1 PYGB RARRES2 RASD1 RBBP4 RBM47 RBPMS2 RHCE RHD RPL29 RPL36A RPRM SDF2L1 SELENOP SEPHS1 SESN3 SFRP2 SHISA2 SLC7A5 SMAD6 SOCS2 SOX11 SPRY4 SPTAN1 TAGLN3 TFAP2A THY1 TIMP4 TM4SF18 TM7SF2 TMEM266 TP53I3 TRIML2 TSC22D1 TST TUBB3 TXNIP USP44 UTF1 VASN VCAN VEGFB ZSCAN10 ZSWIM6
Column: JCMM-21-1300-s007.xlsx-B_NCCIT-Unnamed_9

Genes (25): ADAMTS6 ANXA10 COL1A2 CXCL8 CYP24A1 ESM1 FOLR3 FST GDF15 HAS2 IL1B KRT19 KRT34 KRTAP1-5 KRTAP2-1 LYPD1 NOL4L PSG3 PSG4 SERPINB2 SERPINB7 SLC25A24 SPOCD1 TNFSF4 TUBB3
Column: JCMM-21-1300-s007.xlsx-C_FS1-SYMBOL

Genes (31): ABI3BP ADTRP ALDH1A3 ANXA10 COL6A3 CXCL1 CXCL6 CXCL8 FOLR3 H2BC12 HAS2 IL1B KLF6 KRT19 KRT34 LYPD1 MCMDC2 NBPF10 NBPF20 NBPF8 NFIC NUCKS1 OAZ2 PLAU PSG3 PSG4 SERPINB2 SERPINB7 SLC25A24 SPOCD1 TNC
Column: JCMM-21-1300-s007.xlsx-C_FS1-SYMBOL_1

Genes (14): ANXA10 CXCL8 FOLR3 HAS2 IL1B KRT19 KRT34 LYPD1 PSG3 PSG4 SERPINB2 SERPINB7 SLC25A24 SPOCD1
Column: JCMM-21-1300-s007.xlsx-C_FS1-Unnamed_9

Genes (32): ACTC1 BAIAP2L2 CCDC85A CEMIP CRABP2 CXCL12 DBNDD2 DIRAS3 FMN2 FST GREM2 HAPLN1 KRT19 KRT34 KRT7 LDB2 MACROH2A2 MALL NPR3 NREP OXTR PTGS2 RCAN1 RGS4 SCG5 SHROOM3 SOCS2 SPOCD1 SULF1 TCEA3 THBS1 TNS3
Column: JCMM-21-1300-s007.xlsx-D_MPAF-SYMBOL; JCMM-21-1300-s007.xlsx-D_MPAF-Unnamed_10

Genes (154): ABCA1 ACTA2 ACTC1 ADAM19 ADM2 AFF3 AHNAK2 AKR1C3 AKR1C4 ALDH1A1 ALDH3A2 ARHGDIB ATF5 BAIAP2L2 BCAT1 BHLHE40 C1QTNF5 C1orf198 CAVIN2 CCDC85A CCDC9B CDC42EP5 CDH10 CDH2 CEMIP CH25H CMIP CNN1 COL13A1 CRABP2 CREG1 CRYAB CTHRC1 CXCL12 CYP26B1 DBNDD2 DCXR DIRAS3 DSEL EDN1 ELN FAM234A FMN2 FNDC1 FST FSTL3 FTH1 GLIPR1 GPC4 GPX7 GREM2 GTF3C6 H1-2 H2AC18 H2AC19 H2AC20 H2AC6 H2BC21 H2BC5 HACD1 HAPLN1 HMGA1 HS3ST3A1 HSPB3 ICAM3 IGFBP3 IGFBP4 IL13RA2 IRX3 ISLR KAZALD1 KBTBD11 KRT19 KRT34 KRT7 KRTAP1-5 LAGE3 LBH LDB2 LIMCH1 LIMS2 MACROH2A2 MALL MFAP2 MGP MLLT11 MT1M MVB12A MXRA5 MYADM MYL9 MYLK NCALD NEK7 NPAS1 NPR3 NREP NUPR1 OXTR PABPC1 PABPC4 PARP3 PCYOX1 PDLIM7 PEG10 PHACTR3 PI16 PPP1R3C PRRX1 PSG3 PSG4 PSG5 PSG9 PTGS2 RCAN1 RDH10 RFTN1 RGS4 RHOBTB3 SCG5 SCRG1 SFRP1 SGCG SH3PXD2A SHROOM3 SLC66A3 SLC7A5 SMAGP SOCS2 SPHK1 SPOCD1 SRXN1 STARD5 STAT1 STING1 STMN2 SULF1 TAGLN TCEA3 TGFB1I1 TGFBR3 THBS1 TMEM200A TNFSF12 TNS3 TPD52L1 TRIB3 TSC22D3 TSKU TUFT1 TWIST2 TXNIP VEGFC VGLL3
Column: JCMM-21-1300-s007.xlsx-D_MPAF-SYMBOL_1

Paper: PMC5487916
